Paper: PMC12046329 (part 1 of 2)
Source: Rummagene, which extracts columns of genes from supplementary tables. Genes are given as human symbols even where the study used another organism, and not in the table's order.

Column: cd-24-1509_supplementary_genesets_suppsm.xlsx-prostate_sig_genes-FAM174B
Genes (31): HMGB2 YBX1 STAB1 POLR2H ABHD2 MPHOSPH9 PGK1 DPP4 FOXM1 CYP4F8 GNAI3 STEAP4 SLC19A1 FDPS SOCS2 ANAPC5 FASN MLF1 DSP COL3A1 MAPK8 PRSS2 ABCC4 ANXA2 ASXL3 AURKA ABCC5 IL4R KLK3 DEK PCNA

Column: cd-24-1509_supplementary_genesets_suppsm.xlsx-prostate_sig_genes-SLC35A3
Genes (33): KCNB2 CPNE4 STMN1 PDK1 SLC1A5 CISH CCNA2 ABHD2 CAND2 MSN IGFBP5 ADAM7 MRTO4 BCL2 NSG2 PSMD8 CYP51A1 LCN2 ACP3 ACSL3 INSIG1 STEAP2 BRCA2 SPATS2 ANP32B CDH12 POLR2A IL6ST PIK3R3 COL5A2 KLK2 CDC20 FKBP5

Column: cd-24-1509_supplementary_genesets_suppsm.xlsx-prostate_sig_genes-KLK3
Genes (33): COL5A1 BMF STAT1 IDI1 RUNX1 ASF1B ACP3 PFN2 ASCL1 CCP110 ETV5 ADAM7 RFC5 TOP2A ADIRF GBE1 SERBP1 ZNF682 CDKN3 GRB2 RAB31 CABP7 PIM1 TMEM97 ACSL3 KLK3 NKX3-1 PSMD7 ASPH CEP192 NEK2 FOLH1 POLR2G

Column: cd-24-1509_supplementary_genesets_suppsm.xlsx-prostate_sig_genes-CANT1
Genes (35): MCM7 HMGN2 NFKBIB POLR2E C1orf116 CDK1 IL2RA IL1R1 ALDH1A3 CHD7 OGT FDFT1 FBN1 SUMO3 SOX4 PIAS1 CCNB2 HMGCR HES7 NEFM RRP9 ACP3 CCND1 CD200 CENPE COX7A1 SET PFKL IFT57 KRT19 PCSK1 GPX2 TFF1 ATM TMPRSS2

Column: cd-24-1509_supplementary_genesets_suppsm.xlsx-prostate_sig_genes-NAAA
Genes (35): KLK2 TNFRSF4 MAP2K6 NOTUM CENPA CSF2RB CENPN PPP3CA PES1 BACE2 CKS2 CCNG2 POLR2J CD38 APPBP2 ANK2 DHCR7 CDC20 ZDHHC22 AGR2 AURKA CAMKK2 PLPP1 ACACA HMGB1 ALDOA NEUROD1 SNRPA1 JAKMIP2 COL1A1 KIF11 UMPS FKBP5 QSER1 IGFBP4

Column: cd-24-1509_supplementary_genesets_suppsm.xlsx-prostate_sig_genes-SC5D
Genes (34): KLK3 SOCS3 AKAP12 AURKB MLLT6 DCLRE1B ITGB1 KCNH7 KIAA0408 SQLE TOPBP1 NKX3-1 CASP8AP2 TFB2M CHRM1 GYPC AOC1 FN1 ENO2 NOL4 RAN CIB1 GLRA2 MAPK9 EAF2 CHGA PCLAF AMD1 PMEPA1 CENPF SOCS1 BIRC5 CDC25A POLR2F

Column: cd-24-1509_supplementary_genesets_suppsm.xlsx-prostate_sig_genes-SLC9A3R1
Genes (34): ARFGEF3 CCSAP COL6A3 SGPL1 NDRG1 POLR2C PAX4 EXOSC5 AKT1 ASCL1 SRSF2 GJA4 BIRC5 CPE SECTM1 DNMT1 MTCL3 CDC20 HMGCS1 C2orf72 TUBA1A MEST CDK6 STAT3 ARHGDIG ALDH1A3 TMPRSS2 PGM1 QSOX1 ELL2 ATXN3 FOLH1 NUSAP1 TNFRSF9

Column: cd-24-1509_supplementary_genesets_suppsm.xlsx-prostate_sig_genes-HPN
Genes (36): NKX3-1 APPBP2 DONSON RBP1 CAMKK2 B4GALT5 NSDHL DPYSL2 IPO4 CIROZ CD44 FADS1 GUCY1A1 IPO5 TRIM9 XBP1 PLK1 DBI CENPF PRDX1 AR G3BP1 SERPINE1 CDC45 POLR2K ASCL1 OSMR FKBP5 MAPK1 CEBPB KLK2 PCSK2 NDRG1 CCK BRCA1 C4A

Column: cd-24-1509_supplementary_genesets_suppsm.xlsx-prostate_sig_genes-SLC37A1
Genes (35): BRINP1 NDUFAF4 PRMT8 NAALADL2 ASGR2 KLK2 HK2 FGFRL1 MAN1A1 WWC1 GNMT BIRC3 GTF2H3 PSRC1 ASPM EED KIF1A DUSP4 STARD7 NUP160 TTK CENPN LSS CAPN2 PLCG1 DHRS7 MAF BRCA2 FOXA1 SRPX2 RRAGD COL1A2 ANKRD1 NLRP13 IL2RG

Column: cd-24-1509_supplementary_genesets_suppsm.xlsx-prostate_sig_genes-PDXDC1
Genes (34): DSCAML1 B3GALT2 BUB1B COL4A1 DUSP5 ALDOC CPB1 AR BMPR1B EVI5 NOC4L CENPF CTSB REG1B GINS1 HERC3 IFNGR1 POLR2D PECAM1 SEM1 LRRC41 MED28 KLK3 HK2 CCDC88A GOLIM4 MCM2 NPM1 BUB1 PRC1 TRIB3 MVD DSC2 PIK3CA

Column: cd-24-1509_supplementary_genesets_suppsm.xlsx-prostate_sig_genes-H2AJ
Genes (34): CRABP1 COL4A2 BSN FKBP5 TYK2 MAF HES6 UCP2 IQGAP1 RRM2 NDC80 TMPRSS2 BUB3 DUSP6 FGF19 PHLDA1 FERMT2 TBXT MYC UNG ELL2 GPI GINS4 KLK2 CASP8AP2 DHX58 NPY LDLR ERCC3 GNAO1 GSK3B ELOVL5 SPINK1 BAZ2A

Column: cd-24-1509_supplementary_genesets_suppsm.xlsx-prostate_sig_genes-GREB1
Genes (34): H2AZ1 KLK3 ABCC4 MAP1B LSAMP KIF11 CEBPD CBX5 DDB2 DLGAP5 CKAP2 KREMEN1 IL13RA1 PTTG1IP EIF3D DUSP6 MAP2K3 KCNB2 SRM FADS1 KCNK10 ATCAY ACSL3 C11orf16 C1orf54 TM7SF2 KLK2 CDCA4 IL2RB FDPS MXI1 VCAN GALNT7 KPNA2

Column: cd-24-1509_supplementary_genesets_suppsm.xlsx-prostate_sig_genes-NWD1
Genes (34): CD93 HIF1A MAF STEAP1 CDKN1A LIG1 IGFBP3 RUBCN CTLA4 CADPS SLC2A1 EFNA1 TOP2A NKD1 KLK4 ZBTB10 ALDOC POLR1C TFDP1 XPO1 KCND2 BIRC5 GRIN3A PA2G4 TLR2 PMEPA1 CAMKK2 MAPRE2 DQX1 NUSAP1 KCNH3 CCNA2 DCX MYO6

Column: cd-24-1509_supplementary_genesets_suppsm.xlsx-prostate_sig_genes-IVD
Genes (34): TMPRSS2 SYTL2 GNMT KIF20A EGR1 MALT1 CPNE4 CARMIL3 PLXNB2 XPC MED28 TGFBI KCNA1 GAGE12C IFNGR2 CDC42EP4 RAC1 FBL SYNE2 CKS2 COL6A3 EFR3B GNL3 HMGCR FXYD3 CHORDC1 CCNB1 MAD2L1 MAP7 CALCA TBC1D1 EBP NFIL3 P4HA1

Column: cd-24-1509_supplementary_genesets_suppsm.xlsx-prostate_sig_genes-SLC4A4
Genes (34): PPP3CA MCM2 GATA2 ERBB3 PCNA IL10RB PLK1 ADM ABCC4 SPCS3 CDH5 KIF2C RIPK1 NOLC1 ZFX NKX3-1 NNAT PLAT STK38L SPARC PLP2 CKS2 SCD MARCHF4 CCDC187 CCNB2 KCNK9 RRP12 EIF4A1 GADD45B USP1 CD83 MAP10 DLL4

Column: cd-24-1509_supplementary_genesets_suppsm.xlsx-prostate_sig_genes-SLC25A17
Genes (34): GSE1 NRSN1 IL6 INSIG1 PTER CCNE1 GOLM1 MCM4 MKI67 CWH43 TMEM50A TOP2A MCCC2 CANX ETV4 P4HA2 DLL3 CHAF1B HERC3 LUM CLDN5 WDR43 CIT ITGA3 PMVK NNMT VNN1 AKT1S1 CCNB1 POLR2I VGLL4 CELF3 IKZF2 CDK5R2

Column: cd-24-1509_supplementary_genesets_suppsm.xlsx-prostate_sig_genes-SLC9A2
Genes (35): CHST2 CELF3 AURKB PCSK1 MVK TK1 CCNE2 NGLY1 UBE2J1 PEG10 NAP1L1 IL10 CAMKK2 ACTR2 KIF4A RAB3B PIP4K2B APLP2 H2AJ MCM5 CDYL2 SLC7A14 KLK3 PMEPA1 ECT2 NINJ2 LAMC1 ETV5 ENO1 BEST3 SUPT4H1 IL1R2 LSG1 RABEPK GNS

Column: cd-24-1509_supplementary_genesets_suppsm.xlsx-prostate_sig_genes-ACAA1
Genes (35): CBX3 PTGER4 CDC25B NOP16 LPL TNFRSF18 ETV5 FNDC1 CLCNKB LOX CHGA CKS1B PNPT1 CCNF KLK3 IL3RA PFKP TPX2 MCM7 GOLT1A PDLIM5 PBK KRT15 BRD7 HMGCS1 POLD3 PROX1 USP54 PRKAR2A UBE2J1 PIAS1 CEND1 ST8SIA3 ENTPD8 UAP1

Column: cd-24-1509_supplementary_genesets_suppsm.xlsx-prostate_sig_genes-CRELD1
Genes (34): STEAP2 AK4 TCF12 IFNAR1 EAF2 ELK4 KIF2C IL6ST CAPN7 TBXAS1 MELK CCT3 MIA3 POLR3GL TNR YWHAB NUSAP1 FASTKD4 MED28 NEDD9 EXOSC4 SMC4 ZBTB10 E2F1 SC5D CHGA AEBP1 TSPAN3 CDC20 RGS7 ASF1B DHRS3 LAMC2 SLC6A15

Column: cd-24-1509_supplementary_genesets_suppsm.xlsx-prostate_sig_genes-PLA2G4F
Genes (34): FAM162A POLR3C ARHGEF38 HRAS ABCC4 ECM1 SKA1 SCG3 NEDD4L PLCL2 CACYBP ACTN1 ZBTB10 INSL5 SYP CCN2 CDC25C C1QBP PARPBP TCERG1L CENPN ABRAXAS1 PPP2R3A CHPT1 MMS22L DDX18 CRMP1 CXCL13 FADS2 TNFRSF1A BUB1 INSIG1 LRP6 SENP5

Column: cd-24-1509_supplementary_genesets_suppsm.xlsx-prostate_sig_genes-ENTPD5
Genes (32): ZDHHC13 MSH6 GRIA2 RAD54L PDK1 NGLY1 U2AF1 FGFR1 TAGLN NIP7 GSPT1 MYD88 NAA38 HMGCR AGRN NFIX CENPF ASPSCR1 ADAM19 CDC45 JUN MAPRE2 UCHL1 ELOVL5 CXCR5 C1QTNF5 TOX3 SEC11C AURKA GTF2B SLC39A6 PFKFB3

Column: cd-24-1509_supplementary_genesets_suppsm.xlsx-prostate_sig_genes-TSPAN1
Genes (34): WDR74 CLNS1A NKX3-1 KLK2 YIPF6 SPCS3 GRN UBE2L3 SLC2A3 HSD17B7 COL7A1 CTPS2 EZH2 FGFR2 PTTG1 SERPINI1 RACGAP1 AKAP9 ACVR1B DAB1 CDC45 PTPRN2 NASP ALDH1A3 ASPM C4B TACR3 STK32A CDCA3 GIMAP8 PIKFYVE SEZ6 VEGFA POLR1D

Column: cd-24-1509_supplementary_genesets_suppsm.xlsx-prostate_sig_genes-REXO2
Genes (33): AZGP1 CDCA3 LRRC53 ST8SIA3 LOXL2 CENPL RDH11 CENPE CROT KLK2 SSBP1 DCAF16 NEDD4L NUDT21 PEX5L CRLS1 KLK3 MYCN CPLX3 CDC6 BYSL PGC VCL HIPK2 DDC NCBP2 CSF3R BNIP3L DDX46 TBK1 GIMAP4 ANXA13 FGFR3

Column: cd-24-1509_supplementary_genesets_suppsm.xlsx-prostate_sig_genes-NECAB3
Genes (32): C11orf87 HSPD1 MELK CDCA3 NUP205 FIP1L1 ITGB3 TPI1 KIF23 NELFE ACTR3 DOP1B SRSF1 DUSP26 SH2B3 AR NKX3-1 ABHD2 BTBD17 AIDA FOXN3 ELK4 SVOP DDX39A UBE2S MCM10 COL6A2 KLK4 SREBF2 MS4A7 LDLR BATF3

Column: cd-24-1509_supplementary_genesets_suppsm.xlsx-prostate_sig_genes-SLC39A6
Genes (32): CDCA8 REG1A ERO1A SHH ARL1 BHLHE40 GTF2F1 SYT11 COPB2 SAT1 CTSD NR2F1 PRC1 TNK1 DUSP28 ITGAV RASIP1 SERTM1 MTERF4 TMC5 SSX2B PLK4 HBP1 DEK E2F1 UBE2C PCYT2 HOMER2 PLEKHG4B ORC6 TCP1 MRPL48

Column: cd-24-1509_supplementary_genesets_suppsm.xlsx-prostate_sig_genes-ZG16B
Genes (33): THBS2 ENG CNTNAP2 PTPRN CXCL1 TNR PCNA ITGA6 ELL2 MAF ERCC5 AMD1 NOP2 SLC30A7 LMO7 THAP12 MYD88 MCM2 CDK1 PCDHA7 ELAVL4 TCF7L2 KDM3A DTL AURKA TIA1 DBI CDK2 IER3 FASN MCM6 PTGER2 ACSS2

Column: cd-24-1509_supplementary_genesets_suppsm.xlsx-prostate_sig_genes-ACP3
Genes (32): ATF3 CCNG2 DENND5A IDH1 ITPR2 NDUFB4 DNMT1 NCKAP5L TGOLN2 TIMM17A EIF3B MSMB RTBDN NRSN1 COL16A1 IGF1R PPAN DHCR24 CCDC25 CDKN3 LIG1 MCM3 TFAP2B EPHB1 DOCK11 ZNF43 A2M NCAPG USP1 CEP55 PLK4 CENPN

Column: cd-24-1509_supplementary_genesets_suppsm.xlsx-prostate_sig_genes-CDH1
Genes (33): ITIH5 IPO8 ZNF726 KLF4 ERCC1 EZH2 NNMT EPB41 ADH4 FMN2 MT1E PTTG1 ELAPOR1 CSF2RA NOP56 KIF15 TMPRSS2 ARHGAP23 STMN1 RAD51 POLE SQSTM1 DYNLL2 PSMD14 RGS1 SORD ATL3 LDHA SNCAIP CDT1 FGF14 CD59 AAK1

Column: cd-24-1509_supplementary_genesets_suppsm.xlsx-prostate_sig_genes-COG3
Genes (32): TBC1D9B RPS6KA1 PRIM2 GYS1 IL15RA PHTF2 CENPM BACE2 OXCT1 BMPR1B CDK1 CDHR1 TPM1 GINS2 MYCN POTEF IRS2 RASSF3 PCSK1 ETHE1 STOM ERCC4 S100A9 U2AF1 RCL1 CENPW STK39 CENPA SNRPA FIBCD1 STEAP2 MT1F

Column: cd-24-1509_supplementary_genesets_suppsm.xlsx-prostate_sig_genes-FICD
Genes (30): KIF4A CHAF1B MSH2 RAD51AP1 HROB ZNF174 ECH1 TPD52 HEBP2 GADD45B AFF3 CDCA8 PTGS2 GRP KLHL24 EVA1B PTPN11 PWP1 APCDD1 TRAM1 IRF9 MT1G KCNJ6 RBMX ZBTB10 PHF12 NPM1 CDH2 GAPDH POLD4

Column: cd-24-1509_supplementary_genesets_suppsm.xlsx-prostate_sig_genes-SECISBP2L
Genes (30): CLGN LGALSL MPC2 JAM3 FOXA2 APEX1 ESPL1 CBS MAD2L1 LMNA TMBIM6 IDI1 GPKOW ORC6 MT2A AIMP2 CHEK1 INSM1 ENTPD5 NRP1 BHLHE40 RFC2 SMC2 LRP8 TRIM67 PDGFC ZNF703 MMP2 NELFB MAPKAP1

Column: cd-24-1509_supplementary_genesets_suppsm.xlsx-prostate_sig_genes-ALDH6A1
Genes (28): STMND1 NQO1 SERP1 B2M ADGRV1 RFC2 NAALADL1 BUB1 MAFF MAD2L1 COL11A1 RRP12 RND1 NCOA3 ZNF583 SACK1D PLCB1 MBOAT2 ANGPTL4 CKAP2 GUSB FXYD6 KATNAL1 NDRG1 RPA2 ZNRF3 TXNL4A HAX1

Column: cd-24-1509_supplementary_genesets_suppsm.xlsx-prostate_sig_genes-GTF3C1
Genes (28): SMPDL3A BAK1 GPR6 CTPS1 NLRP5 KDM7A CD79B CKS2 FASN HNRNPR TMEM87A GAS6 THBS1 NKX3-1 H3-3A DCBLD2 CTNND2 ELL CCNA2 UCN3 JUN RPA3 MAP2K3 RAF1 NEK2 MAP7 PPRC1 FAM162A

Column: cd-24-1509_supplementary_genesets_suppsm.xlsx-prostate_sig_genes-SCCPDH
Genes (29): CAMK4 NPDC1 EBI3 B4GALT5 SERPINE1 AUNIP STEAP1 KIF22 REEP3 IL17RD TP73 DBF4 DNAJB9 TCOF1 SUV39H1 ERICH3 FAP GPR55 PSMB2 SMAD9 BNIP3 LGALS3 ZFP57 TLNRD1 WDHD1 ATP2A3 TAF10 AHR COL6A2

Column: cd-24-1509_supplementary_genesets_suppsm.xlsx-prostate_sig_genes-CDS1
Genes (28): CLDN18 RPRM TMPO DCK HMMR INHBE TMEM184C ATF5 ICAM2 UBE2E3 CWH43 MCM3 CD151 FKBP5 HPRT1 SEC11C SLC4A9 JARID2 GRIN3A TP53INP1 BGN LOX MCM5 MXI1 RPTOR TTK RRM2B TNFRSF1B

Column: cd-24-1509_supplementary_genesets_suppsm.xlsx-prostate_sig_genes-SUOX
Genes (29): NUDT4 SUPT5H HK2 GRP HERC3 REEP2 UBE2T CHD7 USP20 MCM6 PLA2G2A TPM2 IVD CFL1 SLITRK2 NDRG1 GCK KPNA2 ANXA5 ANKRD33 SLC30A4 TNFRSF21 RMI2 SERPINH1 TUBB2A SLC6A14 MYC CRLF2 DDIT4

Column: cd-24-1509_supplementary_genesets_suppsm.xlsx-prostate_sig_genes-DHRS7
Genes (28): PLPP1 ITGB4 TGFBRAP1 CDKN3 SELENOH PGM3 TP53INP1 FSTL1 WDR90 BCL2L1 DEK MYEOV CBX3 BSND TNFRSF1B RPA3 NME1 PITPNC1 KIF11 INA CLIP3 ZNF85 MAOA CDK4 PPFIA4 POTEE CYFIP2 HCN2

Column: cd-24-1509_supplementary_genesets_suppsm.xlsx-prostate_sig_genes-RNF41
Genes (29): MUC5AC PLK1 PGLYRP2 TRAF2 HEPACAM2 DCX CDC25A PGM3 HOMER2 MAFF SNRPD1 NNT CD14 PMEPA1 RAMP1 ZBTB10 TPX2 FAM167A GABARAPL1 POSTN DLGAP5 CHKA PDCD4 SNAPC5 VWA2 DNAJC9 ITGA5 CDK1 HOXB13

Column: cd-24-1509_supplementary_genesets_suppsm.xlsx-prostate_sig_genes-XBP1
Genes (28): CDKN2C H2AX DNMT1 MCM3 GNGT1 LIF THY1 RALYL CCNB2 CAST PPP3CA BMP1 PTPN1 A1BG PITPNA SPON2 DDIT4 LMAN1L SSRP1 GSTM2 HTR3C SGO2 PDK4 EEF1B2 JAG1 PHB1 ARL4A ELL2

Column: cd-24-1509_supplementary_genesets_suppsm.xlsx-prostate_sig_genes-CPNE4
Genes (27): PHTF2 ACAT2 RAB27B CDC25B SPP1 MCM4 FSD1 PHLDA1 DTYMK CHL1 TIAM1 ARHGEF6 INA TOP2A ITGB5 PTPN2 KIF23 UBE2N ZBTB7B SLC2A3 UNC5D CCNB1 OPHN1 HSPD1 UAP1 CLXN RFC3

Column: cd-24-1509_supplementary_genesets_suppsm.xlsx-prostate_sig_genes-ENTPD6
Genes (28): LIMS1 PLK4 ASPM TENM1 CAD AVPR1A VAMP5 GPR155 CDK4 E2F1 IGFBP3 IL1B MCM6 ANLN ADCY2 PMAIP1 RASEF DCAF6 BMPR2 L1CAM SEC24D INSM1 BTG2 TNC SPON2 RPA2 MTURN RFC4

Column: cd-24-1509_supplementary_genesets_suppsm.xlsx-prostate_sig_genes-ALDH1A3
Genes (29): ELOA CDKN1B IQSEC3 TPM4 PRKACB MYLIP BIRC5 CCKBR MAP3K8 NFIL3 RPL18 KLK2 PLSCR1 MIOS LSM2 CSF1 SH3KBP1 ANKRD30B C2CD4B LMAN1 RADX DUSP2 RDH11 PSMD12 TFPI2 CDC6 PPIA ECT2 KIF5C

Column: cd-24-1509_supplementary_genesets_suppsm.xlsx-prostate_sig_genes-VIPR1
Genes (28): PGK1 RHOB CKS2 CLU NRXN1 MYBBP1A HDAC4 ISX SOCS3 VAV3 ADCYAP1 PMEPA1 TAF12 ZNF138 CCNB2 EI24 FOS IL18R1 SELENOP SDC4 RNF144B HOOK1 CFAP20 SLIT3 ARHGAP6 NID2 CCNF HOMER2

Column: cd-24-1509_supplementary_genesets_suppsm.xlsx-prostate_sig_genes-ACP6
Genes (29): EIF4A2 UTP20 ERRFI1 CROT RBPJ OARD1 CYYR1 DNAI2 CBFA2T2 MCM5 TNF ALPL JAKMIP2 INPP4B PIGT RPS27L RACGAP1 NELFCD ZNF385D FGF6 SMPD3 SEPSECS RRM2 ITGB5 SRPK1 MYC DDX18 ACP3 RAB5B

Column: cd-24-1509_supplementary_genesets_suppsm.xlsx-prostate_sig_genes-SEC22C
Genes (29): LMNB1 S100A1 RRP12 RPS2 TUBB CDK19 MMP3 TRIB3 HK1 TCF4 PF4 KCNB2 SRC SAT1 LTO1 PTN ERCC5 RAB6A TAF13 PRMT3 HOXD10 KCTD12 SPRED1 ECSIT CTRB1 DAP CDKAL1 GMPR HMGB2

Column: cd-24-1509_supplementary_genesets_suppsm.xlsx-prostate_sig_genes-ATP2C1
Genes (28): LDHA DOCK5 E2F3 SRD5A3 AP1S2 PDGFRB SEC11C MRS2 TAF6 CXCL13 BUB1B VIM KCNH5 ETFBKMT RALB SPRY2 SELENOP HPGD NEFH LRATD2 CITED2 CRTAC1 CXCL16 ATF7 FARSA LIN9 KCNJ12 EZH2

Column: cd-24-1509_supplementary_genesets_suppsm.xlsx-prostate_sig_genes-PLPP1
Genes (27): RAP2A ARF1 TAF9 ISG20 SPRY4 KCNJ6 LTBR KLK4 PLCG2 OIP5 TNFRSF12A LOXL1 HDAC2 POTEM FEN1 CAPG NCAM1 ZNF680 RUVBL2 BCL2L1 KIF15 PXK MAP3K6 RFC3 SERF2 NDRG1 VWC2L

Column: cd-24-1509_supplementary_genesets_suppsm.xlsx-prostate_sig_genes-STEAP2
Genes (28): DACH2 BRINP2 ACTG1 TEK GART SLC38A11 GALK1 KRT19 CHEK1 FAS ARHGEF26 LAMB1 MKNK1 TRIB3 SLC12A2 SHISAL1 RNPS1 ST3GAL4 ATP11A NPTX1 VMA22 FOXM1 FBLN5 LAS1L EZH2 BUB1 GTF2A2 WIF1

Column: cd-24-1509_supplementary_genesets_suppsm.xlsx-prostate_sig_genes-SEC23B
Genes (28): PDE5A SLC39A6 GAS2L3 ARMC8 CPB1 TPP2 PUS1 PPP1R1B UBE2S WSB1 PENK KIF1A GMNN TUBG1 COL12A1 IL17RA VPS37D CHEK1 TMSB4Y MTCL3 JAG1 NKX2-1 FGD5 PLPP5 SPDEF CDK1 ITGAV EIF2S1

Column: cd-24-1509_supplementary_genesets_suppsm.xlsx-prostate_sig_genes-KLK2
Genes (28): KCNJ6 RANBP1 UBC PTEN NSD2 NME1 FGF13 ELN B4GALT1 HSPE1 NUP160 VMP1 CXCL10 LCN15 LGMN GTSE1 SLC44A4 ANKZF1 CAV1 IRF4 SMC4 CS SLC7A2 KLK12 AXIN2 QSER1 KIFC1 PYGM

Column: cd-24-1509_supplementary_genesets_suppsm.xlsx-prostate_sig_genes-Unnamed_52
Genes (27): FBXO6 IL9R MAK SMIM14 STC1 SLC22A15 RNMT MCM5 H2AZ1 MKI67 SLC29A2 CBR4 YPEL2 HMGB3 CST7 QSOX2 KRT20 VSIR TMEM44 VSTM2A UBE2C LCN15 CDH11 FECH ARHGDIA SUMF2 CCNB2

Column: cd-24-1509_supplementary_genesets_suppsm.xlsx-prostate_sig_genes-Unnamed_53
Genes (27): CXXC4 ERCC2 CDC20 SLC44A4 CRTAP ALYREF PLAAT4 DIPK1A GRK2 YPEL3 IARS1 WLS RAB40B PEX5L FXYD5 GPX8 HAT1 COMP DBF4 DCTPP1 STEAP1 STAM2 SPDEF SORD ZNF292 TP53BP2 STIL

Column: cd-24-1509_supplementary_genesets_suppsm.xlsx-prostate_sig_genes-Unnamed_54
Genes (25): FGF17 KDM6A PLK1 YWHAZ COL4A6 SPOCK1 UBE2E1 SUPV3L1 GSR TACC3 ZNF813 HMGA2 MYOF CEBPB TLR7 MCM10 PNRC1 STEAP2 CHRNA2 TPST2 TRA2B POLE4 TNFRSF12A BTG1 APLP1

Column: cd-24-1509_supplementary_genesets_suppsm.xlsx-prostate_sig_genes-Unnamed_55
Genes (24): MCM2 ZNF761 SLC43A1 SCN5A DDR2 IKZF4 SORD HMGB2 CENPE TRMT9B BMP1 STAT2 PLIN2 DDIT3 MYC ATP2B3 KRT8 KIF2C VPS37B ANTXR2 DTX3L TMC5 CYB5B ZYX

Column: cd-24-1509_supplementary_genesets_suppsm.xlsx-prostate_sig_genes-Unnamed_56
Genes (24): SCGB2A1 GFPT2 SNX1 HMOX1 MAOB PLEKHG5 ARL6IP6 TMPRSS2 DLGAP5 LIFR GBP4 CSRP2 IRAK4 HMGB3 HSPA4L CDKN2C LINGO2 SHISA5 IL32 IMP4 AP3S1 NT5C3A GREM2 MAL2

Column: cd-24-1509_supplementary_genesets_suppsm.xlsx-prostate_sig_genes-Unnamed_57
Genes (25): RAB27A STMN2 HMGN1 RFC4 TIAM1 TNFSF11 GRWD1 RGS16 C1QL1 CD9 TPD52 PLPP1 C4orf36 DRC10 SNAPC4 ACADSB AURKB DHFR TGM2 LEPR CDKN1B LAMA3 VLDLR MYH7B LY6H

Column: cd-24-1509_supplementary_genesets_suppsm.xlsx-prostate_sig_genes-Unnamed_58
Genes (25): EZH2 OR11A1 TIMP1 GZMH FAM167A FANCC UNG SLC9A3 CDC25A ZNF285 SPP1 STEAP4 CBL TSC22D1 DCAF4L2 ASS1 UBL3 AAAS PPARG HMGN2 TSPAN8 CDK2 JMJD6 MAOB DUT

Column: cd-24-1509_supplementary_genesets_suppsm.xlsx-prostate_sig_genes-Unnamed_59
Genes (24): PSMA4 NASP TSPAN8 TEAD4 TRIP13 EXT1 IL13 QSOX1 KIF11 CD9 ASCL1 GLDC MSMB ULK3 MPHOSPH10 ZNF525 MAP1A SFN FLT4 PCNA CAPN1 CA10 GUCY1A1 POLR1H

Column: cd-24-1509_supplementary_genesets_suppsm.xlsx-prostate_sig_genes-Unnamed_60
Genes (23): STAG1 PCDHA11 SCG5 SLC29A2 VNN2 EGFR CCDC88A CXCL3 PRKCB KIF20A H2AX STX5 RPS3 ECEL1 RFC4 SRP19 TIMP3 TMEM179 ZNF528 UQCRQ PLSCR1 F3 GTF3C6

Column: cd-24-1509_supplementary_genesets_suppsm.xlsx-prostate_sig_genes-Unnamed_61
Genes (21): MANEA STARD4 S100A10 TGFB1 KIF22 HMMR SNRPG PDK3 SP5 CCND3 SLC45A3 CERK MEGF11 CTRB2 NFKBIZ GNA14 ITPA MIOS GINS2 VCAM1 PNMA2

Column: cd-24-1509_supplementary_genesets_suppsm.xlsx-prostate_sig_genes-Unnamed_62
Genes (22): PCDHA4 PHB2 FFAR2 CCN1 IL4R FBXO5 MS4A8 EIF4E POM121 E2F8 NR4A2 RAP1B MAP3K8 ANKZF1 SPMIP6 SPATA13 ARSL NUDCD1 CTNNB1 KIF23 S100A2 IQGAP2

Column: cd-24-1509_supplementary_genesets_suppsm.xlsx-prostate_sig_genes-Unnamed_63
Genes (21): CSTB RAB4A ITGA4 PRSS56 TDG POLQ ALDH6A1 ASPNAT UGP2 MGST3 MXD1 SSB BRCA1 BRF2 CLTC TMEM97 EDIL3 KIF2C RALYL KLHDC7A RNF182

Column: cd-24-1509_supplementary_genesets_suppsm.xlsx-prostate_sig_genes-Unnamed_64
Genes (21): MYBL2 NDST4 STMN3 ALDOB SLC45A3 CXCL3 ANP32B RFC5 IQCH KPNA2 CD38 B3GNT7 PRNP CALD1 SLC26A2 TSC2 EZH2 CSF2 RAB39A EIF4H NIBAN1

Column: cd-24-1509_supplementary_genesets_suppsm.xlsx-prostate_sig_genes-Unnamed_65
Genes (22): MSX1 JUN ACTL8 METTL18 AZGP1 PDXK DPYSL5 SMS PDK3 POLD1 CENPN LBR RAD21 NELL1 GRM4 SAC3D1 FGF22 STC2 TARP FAH MAGEE1 SRSF3

Column: cd-24-1509_supplementary_genesets_suppsm.xlsx-prostate_sig_genes-Unnamed_66
Genes (22): RACGAP1 LAMB3 HS3ST3B1 ERRFI1 WNK4 FBLN1 CLP1 PLAG1 DLL3 CCT4 CRMP1 NELL2 CTSZ PLAUR EXO5 STMN1 PPP1CA ATOSA ZMIZ1 ITPRID1 LIG1 SOCS1

Column: cd-24-1509_supplementary_genesets_suppsm.xlsx-prostate_sig_genes-Unnamed_67
Genes (21): DPYS TFDP1 LMO2 PPAT SEMA3B SUV39H1 ICAM1 CKS1B CDH12 SGK1 TSC22D3 ACVRL1 ENO3 SGCB DUSP3 ITGAE SEC14L1 HEXB NME4 NKAIN2 MAD2L1

Column: cd-24-1509_supplementary_genesets_suppsm.xlsx-prostate_sig_genes-Unnamed_68
Genes (22): PNRC1 NOL4 SHC1 ECM1 ANK2 PRIM2 PRIM1 MCM2 MERTK SPSB1 PTTG1 HSP90B1 MUC1 GNAI1 KPNA2 NCAM2 ADRA2C STEAP4 CACNA2D1 TNFRSF25 EIF2S2 PIM1

Column: cd-24-1509_supplementary_genesets_suppsm.xlsx-prostate_sig_genes-Unnamed_69
Genes (22): HPGD MSH2 ADGRB3 PLPP1 TNFRSF21 NPPA IL23A WNT5A MCM3 ABCA2 PHF19 EPHB4 LAMA2 E2F1 HMOX1 GNG4 MAPKAPK2 IL4 CBX1 CDK4 VPS28 EEF1A2

Column: cd-24-1509_supplementary_genesets_suppsm.xlsx-prostate_sig_genes-Unnamed_70
Genes (21): ESRP1 PARVG NR0B2 MCM4 FBXL17 ANKH LRP10 PIK3R5 TNFRSF21 BLMH SHISA6 CDKN3 CHAF1A STAT2 CFAP61 FSTL3 SNRPD3 DNER TSG101 PGF ATXN2

Column: cd-24-1509_supplementary_genesets_suppsm.xlsx-prostate_sig_genes-Unnamed_71
Genes (21): TPM2 GNAI3 NOLC1 NT5E ATAD2 SLA HNRNPU GRB2 CYP3A4 S100A16 AZGP1 NFIL3 FYRD1 GBX2 PSMD1 GAPDHS NRSN1 CIDEC MCM5 INSM1 USP11

Column: cd-24-1509_supplementary_genesets_suppsm.xlsx-prostate_sig_genes-Unnamed_72
Genes (22): NRXN1 GSPT1 FLT3LG STK36 MMP16 CHST2 SYT7 STIP1 RACK1 IRF1 SRF EGFR TRIB1 MCM7 PRDM1 SYCE1 INHBA ALCAM CALB1 SACS RPA1 TAF1C

Column: cd-24-1509_supplementary_genesets_suppsm.xlsx-prostate_sig_genes-Unnamed_73
Genes (21): PPP1R9A PCSK1 SLC36A4 STMN1 FABP5 SIRAL2 DAB2 TARBP2 MTURN CCND2 TMEM45A MUC5B GOT2 MSLN STAT1 SLC38A2 BCL11B DNTT BUB3 MKI67 PLA2G12A

Column: cd-24-1509_supplementary_genesets_suppsm.xlsx-prostate_sig_genes-Unnamed_74
Genes (22): TLE6 TRAF1 PABPC4 PXN S100A11 CYYR1 HMGCS1 TIPIN MAPK10 POLH BCAN CSF2 MRE11 ISLR2 ASRGL1 PCSK2 SKP2 SMC1A ILF2 DNAJC19 EMP3 CD177
